Source: Rummagene, which extracts columns of genes from supplementary tables. Genes are given as human symbols even where the study used another organism, and not in the table's order.

Genes (8): CDK2, AKT1, AURKA, EGFR, MAP4K2, BRAF, PIM1, BTK
Column: 13321_2022_Article_634.nxml--Short_name
Caption: Table **3**  Model performance on kinase datasetsMCCEGFRScaffoldBRAFPIM1mTORAKT1AURKABTKCDK2MAP4K2CK1

Genes (9): MCC, AKT1, CDK2, BTK, MAP4K2, PIM1, AURKA, BRAF, EGFR
Column: 13321_2022_Article_634.nxml--Dataset
Caption: Table **3**  Model performance on kinase datasetsMCCEGFRScaffoldBRAFPIM1mTORAKT1AURKABTKCDK2MAP4K2CK1

Paper: PMC9351086
